Paper: PMC9220843
Source: Rummagene, which extracts columns of genes from supplementary tables. Genes are given as human symbols even where the study used another organism, and not in the table's order.

Column: cancers-14-03016.nxml--Gene
Caption: strong binders, with a minimum IC50 value of 15.85 nM for the peptide QTDQMVFNTY (**Table 1**)  List of mutant peptides identified in HCT116 cellsCHMP7RGP1PCMT1ID1BCL2L13PLS3PKN2
Genes (7): BCL2L13, CHMP7, ID1, PCMT1, PKN2, PLS3, RGP1
